Paper: PMC7068856
Source: Rummagene, which extracts columns of genes from supplementary tables. Genes are given as human symbols even where the study used another organism, and not in the table's order.

Column: 12859_2020_Article_3346.nxml--Gene_Name
Caption: Table **4**  Top 10 unknown genesBCCREBBPNBNPARP1NCOR2RXRAWRNEXO1NCOA3RMI2TOPBP1TCHRASHAUS7CEP72GTF2IBCLAF1HAUS3FGFR1OPCEP131GPR83ALMS1ADMAP2DPYSL3ERRFI1DAB2AMPHSYN1SYT9AXIN1PRNPAAK1
Genes (30): AAK1, ALMS1, AMPH, AXIN1, BCLAF1, CEP131, CEP43, CEP72, CREBBP, DAB2, DPYSL3, ERRFI1, EXO1, GPR83, GTF2I, HAUS3, HAUS7, HRAS, MAP2, NBN, NCOA3, NCOR2, PARP1, PRNP, RMI2, RXRA, SYN1, SYT9, TOPBP1, WRN
